Source: Rummagene, which extracts columns of genes from supplementary tables. Genes are given as human symbols even where the study used another organism, and not in the table's order.

Genes (28): BRD7, CENPV, CHD1, CTCF, FUS, GATAD2B, H1-1, H1-10, H1-2, HDAC2, HNRNPK, HP1BP3, MACROH2A1, MACROH2A2, MATR3, NONO, NPM1, PTBP1, RBBP4, RCC1, RNF2, SET, SMARCD1, SMARCD2, SMARCD3, TARDBP, TP53, YY1
Column: sciadv.adu8014.nxml-Table_1-Protein

Paper: PMC12063652
